Paper: PMC10175681
Source: Rummagene, which extracts columns of genes from supplementary tables. Genes are given as human symbols even where the study used another organism, and not in the table's order.

Column: Table_8.xlsx-Supplementary_Table_S8-Supplementary_Table_S8_Significantly_overexpressed_genes_in_each_cell_type_of_melanomas_treated_with_ICB_therapy
Caption: Click here for additional data file
Genes (712): A2M, AAK1, ABCA2, ABCB1, ACAP1, ADAM19, ADAM28, ADGRG1, ADRB2, AFF3, AHNAK2, AIF1, ALDH2, ALOX5, ANKRD28, ANKRD36, ANKRD36C, ANPEP, ANXA1, AOAH, APOBEC3A, APOBEC3C, APOBEC3G, APOC1, APOE, APP, ARGLU1, ARHGAP24, ARHGAP45, ARHGEF1, ARHGEF3, ARID5B, ARL4C, ATM, ATXN1, AUTS2, B3GNT7, B4GALT1, BANK1, BATF, BCL11A, BCL11B, BCL2A1, BIN2, BIRC3, BLK, BLNK, BTK, C1QA, C1QB, C1QC, C1orf162, C1orf21, C1orf56, C2, C3AR1, C5AR1, CADM1, CALHM6, CALM1, CASP10, CBFA2T3, CBLB, CCL3, CCL4, CCL4L1, CCL4L2, CCL5, CCR5, CCR6, CCR7, CD14, CD163, CD19, CD2, CD200R1, CD22, CD247, CD27, CD28, CD300A, CD300E, CD36, CD37, CD3D, CD3E, CD3G, CD4, CD40, CD5, CD6, CD68, CD69, CD7, CD72, CD74, CD79A, CD79B, CD82, CD83, CD86, CD8A, CD8B, CD8B2, CD9, CD96, CDC14A, CEMIP2, CEP78, CFD, CFP, CHAF1A, CHPF, CHST12, CHST15, CIITA, CLCN5, CLEC17A, CLEC2D, CLEC4C, CLEC7A, CLIC3, CLIC4, CMC1, CNR2, CNST, COBLL1, COL19A1, COL24A1, CORO1B, COTL1, COXFA4L3, CPNE5, CPVL, CR1, CR2, CREG1, CRELD2, CRTAM, CSF1R, CSF2RA, CSF2RB, CSF3R, CST3, CST7, CTLA4, CTSB, CTSH, CTSL, CTSW, CX3CR1, CXCL13, CXCL16, CXCL2, CXCL8, CXCR3, CXCR5, CXCR6, CYBB, DAB2, DDX17, DDX60, DENND2D, DENND5A, DENND5B, DERL3, DGKA, DGKH, DNASE1L3, DNPH1, DPP8, DTHD1, DUSP2, DUSP4, EAF2, EBF1, EEIG1, EFHD2, EGLN3, EML4, EOMES, EPHA2, EPHB1, ESPN, ETS2, EVL, F13A1, F2R, FAAH2, FAM107B, FAS, FASLG, FBP1, FCER1G, FCER2, FCGR1A, FCGR2A, FCGR2B, FCGR3A, FCGR3B, FCGRT, FCN1, FCRL1, FCRL2, FCRL3, FCRL5, FCRL6, FCRLA, FGD2, FGFBP2, FGL2, FGR, FKBP11, FKBP2, FLNA, FLT3, FLT3LG, FN1, FOSL2, FOXP3, FPR1, FPR3, FXYD5, FYB1, FYN, G0S2, GAB1, GAPT, GAS6, GBP5, GIMAP1, GIMAP4, GIMAP5, GIMAP6, GIMAP7, GK, GLUL, GNG7, GNLY, GOLGA8A, GOLGA8B, GPNMB, GPR171, GPR183, GPRIN3, GRAP2, GRN, GSN, GZMA, GZMB, GZMH, GZMK, GZMM, HAVCR2, HBEGF, HCK, HCST, HID1, HK3, HLA-B, HLA-DMA, HLA-DMB, HLA-DOA, HLA-DOB, HLA-DPA1, HLA-DPB1, HLA-DQA1, HLA-DQA2, HLA-DQB1, HLA-DQB2, HLA-DRA, HLA-DRB1, HLA-DRB5, HNMT, HNRNPH1, HNRNPLL, HOPX, HS3ST3B1, HVCN1, ICOS, ID2, IER2, IER3, IFI30, IFI6, IFITM1, IFITM2, IFNG, IFNGR2, IGLL5, IGSF6, IKZF2, IKZF3, IL1B, IL1RN, IL2RB, IL32, IL3RA, IL6ST, IL7R, INPP4B, INSR, IPCEF1, IRF8, ISG15, ITGA1, ITGAL, ITGAM, ITGAX, ITGB1, ITGB2, ITK, ITM2A, ITM2C, ITPRIP, JAK3, JAKMIP1, JCHAIN, KCNK17, KCNN3, KLF4, KLRB1, KLRC1, KLRC2, KLRC3, KLRC4, KLRC4-KLRK1, KLRD1, KLRF1, KLRG1, KLRK1, KRT5, KYNU, LAG3, LAMP5, LAT, LAT2, LCK, LCP1, LCP2, LDHB, LEF1, LEPROTL1, LGALS2, LGMN, LILRA1, LILRA2, LILRA4, LILRA5, LILRA6, LILRB1, LILRB2, LILRB3, LILRB4, LIMD2, LIME1, LITAF, LMNA, LRP1, LRRC25, LRRC26, LST1, LTB, LTBR, LY9, LYAR, LYST, LYZ, MAF, MAFF, MANEA, MAP1A, MARCKS, MARCO, MBOAT1, MCTP2, MEF2C, MICAL3, MLLT3, MNDA, MPEG1, MPHOSPH8, MPHOSPH9, MPP1, MRC1, MS4A1, MS4A4A, MS4A6A, MS4A7, MSR1, MT-ATP6, MT-ATP8, MT-CO1, MT-CO2, MT-CO3, MT-CYB, MT-ND1, MT-ND2, MT-ND3, MT-ND4, MT-ND4L, MT-ND5, MT2A, MYBL2, MYO1F, MYO7A, MZB1, NAB1, NABP1, NCAM1, NCF1, NCF2, NCOR2, NDFIP1, NEK8, NELL2, NFKBIA, NIBAN3, NKG7, NLRC5, NLRP3, NME8, NOL4L, NOTCH4, NPC2, NPIPB3, NPIPB4, NPIPB5, NPL, NR3C1, NREP, NRP1, NUCB2, OASL, OCIAD2, OGT, OLR1, OPTN, OSBPL5, OXNAD1, P2RX1, P2RY14, P2RY6, P2RY8, P3H2, PACSIN1, PALD1, PALM2AKAP2, PAM, PARM1, PASK, PAX5, PBX4, PBXIP1, PDCD1, PDK1, PELI1, PFKFB2, PHACTR2, PHEX, PHLDA1, PHTF2, PIK3IP1, PIK3R1, PILRA, PIM2, PIP4K2A, PITPNC1, PKIG, PLAAT4, PLAC8, PLAU, PLAUR, PLCG2, PLD4, PLEK, PLEKHD1, PLEKHG1, PLPP5, PLTP, PLVAP, PLXDC2, PLXNA4, PMP22, PNOC, POLR2J3, POU2AF1, POU2F2, PPM1J, PPP1R14B, PRDM1, PRDX2, PRDX4, PRF1, PRKCH, PRRC2C, PRXL2A, PSTPIP1, PTAFR, PTCRA, PTGDR, PTGDS, PTGER2, PTMS, PTPN22, PTPRC, PTPRS, PVRIG, PXN, PYCR1, PYHIN1, PZP, RAB20, RAB27A, RAB30, RAB31, RABEP2, RALGPS2, RAP1GAP2, RASA3, RASD1, RASGRP1, RASGRP3, RASSF4, RCAN3, RGS1, RHBDD2, RHEX, RIN2, RNASE1, RNASE6, RNF125, RNF130, RNF166, RNF19A, RNF213, RORA, RPL10, RPL13, RPL13A, RPL28, RPL41, RPLP2, RPS18, RPS2, RPS27, RPS3, RTKN2, RUBCNL, RUNX3, S100A4, S100A8, S100A9, S1PR1, S1PR5, SAMD3, SCAMP5, SCML4, SCN9A, SCT, SDC1, SDC4, SDF2L1, SEL1L3, SELENOM, SELL, SELPLG, SEMA3C, SEMA7A, SERPINA1, SERPINF1, SERPING1, SFI1, SH2D1A, SH2D1B, SH2D2A, SIGLEC14, SIGLEC6, SIRPG, SLA, SLA2, SLAMF1, SLAMF6, SLAMF7, SLAMF8, SLC11A1, SLC12A3, SLC15A4, SLC17A9, SLC31A2, SLC32A1, SLC7A11, SLC7A7, SLCO2B1, SLFN12L, SLFN5, SMG1, SMIM14, SMIM5, SMPD3, SNAP47, SNX2, SOD1, SORL1, SOX4, SPAG4, SPATS2, SPDYE1, SPDYE6, SPI1, SPIB, SPN, SPOCK2, SPON2, SPP1, SRC, SRGN, SRRM2, ST3GAL4, ST6GAL1, ST6GALNAC4, STAB1, STAM, STAP1, STAT4, STING1, STOM, SUSD1, SUSD3, SWAP70, SYK, SYNE1, SYNE2, SYTL3, SYVN1, TAP1, TBC1D4, TBCD, TBXAS1, TC2N, TCF4, TCF7, TCL1A, TESPA1, TGFBI, TGFBR3, THADA, THEMIS, TIAM1, TIGIT, TIMP1, TLK1, TLR10, TLR2, TLR7, TLR9, TMC6, TMEM176A, TMEM176B, TMT1A, TNFAIP2, TNFAIP3, TNFRSF17, TNFRSF18, TNFRSF21, TNFRSF25, TNFRSF4, TNFRSF9, TNFSF13, TNFSF13B, TNFSF9, TNIK, TOX, TPD52, TPM2, TRAF1, TRAF4, TRAM2, TRAT1, TREM1, TREM2, TRERF1, TRIB1, TRIB2, TSPAN13, TSPAN32, TTC38, TUBA4A, TXK, TXNDC5, TXNIP, TYROBP, UBASH3A, UBE2J1, VCAM1, VCAN, VPREB3, VSIG4, WDFY4, WHRN, XAF1, XBP1, XCL1, XCL2, ZAP70, ZC3H12D, ZC3H8, ZEB2, ZFAT, ZFP36L2, ZNF385A, ZNF683

Column: Table_1.xlsx-Supplementary_Table_S1_modify-Supplementary_table_S1_Top_100_highly_expressed_genes_in_each_cell_type_of_GSE160269
Caption: Click here for additional data file
Genes (992): ABCA1, ABCC4, ACOT7, ACSL1, ACSL4, ACTB, ACTG1, ADAM28, ADCYAP1, ADGRE2, ADGRE5, ADGRG1, ADGRG3, ADRB2, AFF3, AHNAK, AHR, AIF1, AKAP12, AKAP13, AKNA, ALDH2, ALG13, ALOX5, ALOX5AP, ANKRD12, ANKRD28, ANP32B, ANPEP, ANXA1, ANXA2, ANXA5, AOAH, AOC1, APMAP, APOBEC3A, APOBEC3C, APOBEC3G, APOC1, APOE, APP, AQP3, AQP9, AREG, ARHGAP18, ARHGAP24, ARHGAP9, ARID5A, ARID5B, ARL4C, ARL6IP5, ARPC1B, ARSA, ASAH1, ATF3, ATF5, ATP5MG, ATP8B4, B3GNT7, BACE2, BACH2, BAG3, BANK1, BASP1, BATF, BCAS4, BCL2A1, BCL7A, BEX3, BHLHE40, BID, BIK, BIN2, BIRC3, BLK, BPGM, BTG2, BTK, C12orf75, C1QA, C1QB, C1QC, C1orf21, C1orf54, C5AR1, CACYBP, CALCRL, CALHM6, CALM3, CAMK4, CAPG, CARD16, CBLB, CCDC50, CCL17, CCL18, CCL19, CCL2, CCL20, CCL22, CCL3, CCL3L3, CCL4, CCL4L2, CCL5, CCND3, CCR6, CCR7, CCR8, CCRL2, CD14, CD163, CD19, CD1A, CD1C, CD1E, CD2, CD207, CD22, CD24, CD247, CD27, CD28, CD300A, CD300E, CD37, CD38, CD3D, CD3E, CD3G, CD4, CD40, CD40LG, CD44, CD5, CD52, CD55, CD6, CD63, CD68, CD69, CD7, CD72, CD74, CD79A, CD79B, CD80, CD83, CD86, CD8A, CD8B, CD9, CD96, CD99, CDC42EP3, CDC42SE1, CDCA7, CDKN1A, CDKN2C, CEBPB, CEBPD, CHAF1A, CHI3L2, CHMP1B, CHPF, CHST12, CIMAP1B, CITED2, CKLF, CLDND1, CLEC10A, CLEC2B, CLEC2D, CLEC4C, CLIC2, CLIC3, CLIC4, CLU, CMC1, CNRIP1, CORO1A, CORO1B, COTL1, COXFA4L3, CPA3, CPNE5, CPVL, CRADD, CREG1, CRELD2, CRIP1, CRTAM, CSF1, CSF1R, CSF2RA, CSF2RB, CST3, CST7, CSTA, CSTB, CTLA4, CTSB, CTSC, CTSD, CTSH, CTSL, CTSS, CTSW, CTSZ, CUL9, CXCL1, CXCL10, CXCL13, CXCL16, CXCL2, CXCL3, CXCL8, CXCL9, CXCR3, CXCR4, CXCR5, CXCR6, CYB561A3, CYBB, CYRIA, DAPP1, DDIT4, DERL3, DHRS3, DNAAF1, DNAJB1, DNASE1L3, DNPH1, DOK2, DSTN, DUSP16, DUSP2, DUSP4, DUSP5, DUSP6, EAF2, EBI3, EEF1A1, EEF1B2, EEF1G, EEF2, EFHD2, EGLN3, EGR1, ELL2, ELL3, EMB, EML4, ENO1, ENTPD1, EREG, ERLEC1, ERN1, ETS2, ETV3, ETV6, EVL, EZR, FAAH2, FABP5, FAM177A1, FAM3C, FAM76B, FAS, FASLG, FBP1, FCER1A, FCER1G, FCER2, FCGR2A, FCGR2B, FCGR3A, FCGRT, FCHSD2, FCMR, FCN1, FCRL1, FCRL5, FCRL6, FCRLA, FES, FGFBP2, FGL2, FGR, FKBP11, FKBP2, FKBP5, FLNA, FLT3LG, FN1, FOS, FOSB, FOSL2, FOXP3, FPR1, FRMD4B, FSCN1, FTH1, FTL, FXYD5, FYB1, FYN, G0S2, GADD45A, GADD45B, GALC, GALM, GALNT2, GALNT6, GAS6, GATA2, GATA3, GBP2, GBP5, GCNT1, GCSAM, GCSAML, GEM, GGA2, GIMAP1, GIMAP4, GIMAP7, GK, GLIPR2, GLRX, GLUL, GMDS, GMPR, GNA15, GNB5, GNG2, GNG5, GNG7, GNLY, GPNMB, GPR137B, GPR157, GPR18, GPR183, GPR25, GPR65, GPX1, GPX4, GRINA, GRN, GRSF1, GSN, GSTP1, GYG1, GZMA, GZMB, GZMH, GZMK, GZMM, H1-10, H1-2, H2AC6, H2AZ1, H2AZ2, H2BC11, H4C3, HAVCR2, HBEGF, HCK, HCST, HDC, HERPUD1, HERPUD2, HLA-A, HLA-DMA, HLA-DMB, HLA-DOA, HLA-DOB, HLA-DPA1, HLA-DPB1, HLA-DQA1, HLA-DQA2, HLA-DQB1, HLA-DQB2, HLA-DRA, HLA-DRB1, HLA-DRB5, HM13, HMGA1, HMGB1, HMGB2, HMGN1, HMGN2, HMOX1, HNRNPLL, HOPX, HPGD, HPGDS, HS3ST1, HSP90B1, HSPA1A, HSPA1B, HSPA6, HSPA8, HSPB1, HTATIP2, HVCN1, ICAM1, ICOS, ID2, ID3, IDO1, IER2, IER3, IFI27, IFI30, IFITM1, IFITM2, IFITM3, IFNG, IGLL5, IGSF6, IKZF2, IL12RB2, IL16, IL1A, IL1B, IL1R2, IL1RN, IL21R, IL2RA, IL2RB, IL2RG, IL32, IL33R, IL3RA, IL4I1, IL6, IL6ST, IL7R, INHBA, INSIG1, IRAG2, IRF1, IRF2BP2, IRF4, IRF7, IRF8, ITGA1, ITGAE, ITGAV, ITGAX, ITGB2, ITK, ITM2A, ITM2C, JCHAIN, JSRP1, JUN, JUNB, KDELR1, KDELR2, KDM4B, KDM6B, KIR2DL4, KIT, KLF2, KLF3, KLF4, KLHL6, KLRB1, KLRC1, KLRC2, KLRC3, KLRD1, KLRF1, KLRG1, KRT5, KRT81, KRT86, LAD1, LAG3, LAIR2, LAMP3, LAPTM4A, LAPTM5, LAT, LAT2, LAYN, LCK, LDHA, LDHB, LDLRAD4, LEO1, LEPROTL1, LGALS1, LGALS2, LGALS3, LGMN, LIF, LILRA4, LILRB2, LILRB4, LIMD2, LITAF, LMAN1, LMNA, LMO4, LPP, LRRC26, LRRN3, LSP1, LST1, LTA, LTB, LTC4S, LY6E, LY86, LY9, LYAR, LYN, LYPLA1, LYST, LYZ, MAFB, MAFF, MAGEH1, MAL, MANF, MAOB, MAP1A, MAP3K8, MARCKS, MARCKSL1, MAST4, MATK, MCEMP1, MCTP2, MEF2B, MEF2C, METAP2, MGAT4A, MGLL, MITF, MLPH, MMP12, MMP19, MMP9, MPEG1, MPG, MS4A1, MS4A2, MS4A4A, MS4A6A, MS4A7, MT1E, MT1F, MT1X, MT2A, MYADM, MYBL2, MYC, MYDGF, MYO1E, MZB1, NABP1, NAMPT, NCAM1, NCCRP1, NCF1, NCOA3, NCR1, NCR3, NDUFV2, NECTIN2, NEIL1, NET1, NEU1, NFATC2, NFKBIA, NFKBID, NFKBIZ, NHERF1, NIBAN3, NINJ1, NKG7, NLRP3, NOP53, NOPCHAP1, NPC2, NR3C1, NR4A1, NR4A2, NR4A3, NRP2, NRROS, NSMCE1, NTRK1, NUB1, NUCB2, OASL, ODC1, OLR1, OPN3, ORAI2, P2RX1, P2RY6, P2RY8, PABPC1, PAK1, PARP1, PARP8, PASK, PBX4, PBXIP1, PDCD1, PDCD4, PDIA4, PDLIM1, PDLIM4, PEA15, PHACTR1, PHLDA1, PHLDA2, PHYKPL, PIK3IP1, PIK3R1, PIKFYVE, PIM2, PKIB, PKIG, PKM, PLA2G7, PLAAT4, PLAC8, PLAU, PLAUR, PLCG2, PLD3, PLD4, PLEK, PLEKHG1, PLIN2, PLK2, PLPP1, PLPP5, PLTP, PMAIP1, PMP22, POLB, POLD4, POU2AF1, POU2F2, PPA1, PPIB, PPIF, PPM1G, PPP1CC, PPP1R14A, PPP1R14B, PPP1R15A, PPP2R5C, PRDX2, PRDX4, PRF1, PRG2, PRMT9, PRPSAP2, PRSS23, PSAP, PSMB9, PTCRA, PTGDS, PTGER2, PTGER4, PTGS1, PTGS2, PTMS, PTP4A1, PTP4A3, PTPRC, PTPRCAP, PTPRS, PTTG1, PXN, RAB11FIP1, RAB27A, RAB27B, RAB29, RAB30, RAB31, RAB9A, RAC1, RALA, RALGAPA1, RALGPS2, RAMP1, RANBP2, RASA3, RASD1, RASGRP2, RASSF4, RASSF6, RBPJ, RCSD1, REL, RFTN1, RGCC, RGS1, RGS13, RGS16, RGS2, RHBDD2, RHEX, RHOB, RHOBTB3, RHOC, RHOH, RIN3, RNASE1, RNF125, RNF130, RNF19A, RORA, RPL10, RPL10A, RPL11, RPL13, RPL13A, RPL14, RPL18, RPL18A, RPL19, RPL21, RPL22, RPL23A, RPL28, RPL3, RPL30, RPL32, RPL34, RPL35A, RPL36, RPL37, RPL39, RPL4, RPL5, RPL8, RPL9, RPLP1, RPLP2, RPS10, RPS11, RPS12, RPS13, RPS14, RPS15A, RPS16, RPS18, RPS21, RPS23, RPS25, RPS27, RPS27A, RPS27L, RPS28, RPS29, RPS3, RPS3A, RPS4X, RPS5, RPS6, RPS8, RPSA, RRAS2, RRBP1, RTKN2, RUBCN, RUBCNL, RUNX3, S100A10, S100A11, S100A12, S100A4, S100A6, S100A8, S100A9, S100B, S1PR1, S1PR5, SAMD3, SARAF, SAT1, SATB1, SCML4, SCT, SDC1, SDF2L1, SDS, SEC11C, SEC14L1, SEC61B, SEL1L, SEL1L3, SELENOM, SELENOP, SELENOS, SELL, SELPLG, SEMA7A, SEPHS1, SERF2, SERPINA1, SERPINB1, SERPINF1, SERPINH1, SESN3, SGK1, SH2D1B, SH2D2A, SH3BGRL3, SIGLEC6, SINHCAF, SIRPG, SKAP1, SKIL, SLA, SLA2, SLAMF7, SLC11A1, SLC15A4, SLC16A3, SLC18A2, SLC20A1, SLC25A37, SLC25A5, SLC26A2, SLC44A1, SLC45A3, SLC7A5, SMARCB1, SMC4, SMIM14, SMPD3, SMYD3, SNX2, SOCS1, SOD1, SOD2, SOX4, SPAG4, SPCS1, SPCS2, SPCS3, SPI1, SPIB, SPINT2, SPN, SPOCK2, SPON2, SPP1, SRRT, SRSF7, SSH2, SSR3, SSR4, ST6GAL1, STAG3, STAM, STAP1, STARD3NL, STAT4, STING1, STK17A, STK17B, STMN1, STOM, SUGCT, SUN2, SWAP70, SYNE1, SYNE2, SYNGR2, SYPL1, SYTL3, TAMALIN, TBC1D4, TBC1D8, TC2N, TCEA1, TCF4, TCF7, TCL1A, TENT5A, TGFB1, TGFBI, TGFBR3, THBD, THBS1, THEMIS2, TIGIT, TIMP1, TLE5, TMEM123, TMEM131L, TMEM176A, TMEM176B, TMIGD2, TMSB10, TNFAIP2, TNFAIP3, TNFAIP6, TNFRSF13B, TNFRSF13C, TNFRSF17, TNFRSF18, TNFRSF1B, TNFRSF25, TNFRSF4, TNFRSF9, TNFSF10, TNFSF14, TNFSF4, TNFSF8, TNIK, TOR3A, TP53INP1, TPD52, TPM2, TPSAB1, TPSB2, TPSD1, TPST2, TPT1, TRAF1, TRAF4, TRAT1, TREM1, TREM2, TRIB1, TSC22D1, TSPAN13, TTC38, TTC39C, TUBA1A, TUBA1B, TUBA1C, TUBA4A, TUBB, TVP23A, TXK, TXN, TXNDC11, TXNDC15, TXNDC5, TYMP, TYMS, TYROBP, UAP1, UBD, UBE2B, UBE2J1, UCP2, UGCG, UGP2, UPP1, VAT1, VCAM1, VCAN, VEGFA, VIM, VMO1, VPREB3, VPS37B, VWA5A, WDR74, XBP1, XCL1, XCL2, YBX3, YPEL5, YWHAH, ZBP1, ZBTB16, ZC3H12D, ZC3HAV1, ZEB2, ZFAT, ZFP36, ZFP36L2, ZNF331, ZNF683

Column: Table_3.xlsx-Supplementary_Table_S3_modify-Supplementary_table_S3_Significantly_overexpressed_genes_in_every_cell_type_of_GSE145370
Caption: Click here for additional data file
Genes (756): A2M, ABCA1, ABLIM1, ACAP1, ACOT7, ACSL1, ACSL4, ADAM28, ADGRE5, ADGRG1, ADIRF, AFF3, AGR2, AHR, AIF1, AKAP13, AKNA, AKR1C1, AKR1C2, AKR1C3, ALDH2, ALDH3A1, ALDOA, ALG13, ALOX5, ALOX5AP, ANKRD28, ANP32A, ANPEP, ANXA1, ANXA2, ANXA5, AP2S1, APLP2, APMAP, APOBEC3G, APOC1, APOE, AQP3, AQP9, AREG, ARHGAP18, ARHGAP24, ARHGAP9, ARHGEF6, ARID5B, ARL4C, ARMH1, ARSA, ASAH1, ASPH, ATF3, ATP6V0A2, BACE2, BACH2, BANK1, BASP1, BATF, BCL2A1, BEX3, BEX4, BHLHE40, BID, BIN2, BIRC3, BLK, BLVRB, BTG1, BTG2, BTK, BUB3, C12orf57, C12orf75, C19orf33, C1QA, C1QB, C1QC, C1orf162, C5AR1, CACYBP, CALHM6, CALML3, CAPG, CBLB, CBR1, CCL20, CCL3, CCL3L1, CCL4, CCL4L2, CCL5, CCND3, CCNL1, CCR7, CD14, CD163, CD19, CD1A, CD1C, CD1E, CD2, CD22, CD24, CD247, CD27, CD300E, CD37, CD3D, CD3E, CD3G, CD40, CD44, CD55, CD6, CD63, CD68, CD69, CD7, CD72, CD74, CD79A, CD79B, CD82, CD83, CD86, CD8A, CD8B, CD9, CD93, CD96, CD99, CDC42EP3, CDC42SE1, CDK17, CDKN1A, CEACAM6, CEBPB, CEBPD, CEMIP2, CFD, CFP, CHPF, CHST12, CITED2, CLCN3, CLDN1, CLDN4, CLDN7, CLEC10A, CLEC2B, CLEC2D, CLEC4A, CLEC4E, CLEC7A, CLIC3, CLU, CMC1, CNIH1, CNRIP1, COBLL1, CORO1A, COTL1, COX5B, COXFA4L3, CPA3, CPEB4, CPNE5, CPVL, CREB3L2, CREG1, CRELD2, CREM, CRIP1, CSF1, CSF1R, CSF2RA, CSF3R, CST3, CST7, CSTA, CSTB, CTLA4, CTSB, CTSD, CTSH, CTSL, CTSS, CTSW, CTSZ, CXCL16, CXCL2, CXCL3, CXCL8, CXCR4, CXCR5, CYBB, CYSTM1, DAB2, DAPL1, DDIT4, DEFB1, DERL3, DNAJA1, DNAJB1, DNAJB9, DSP, DST, DSTN, DUSP1, DUSP2, DUSP4, DUSP6, EEF1A1, EEF1B2, EEF1G, EEF2, EFHD2, EGR1, EIF4EBP1, ELF3, ELL2, EPCAM, EPHX1, EREG, ERLEC1, ETS1, ETS2, EVL, EZR, FABP5, FAM177A1, FBP1, FCER1A, FCER1G, FCGR2A, FCGR2B, FCGR3A, FCGR3B, FCGRT, FCMR, FCN1, FCRL5, FCRLA, FGFBP2, FGL2, FHL3, FKBP11, FKBP2, FLNA, FLOT1, FN1, FOS, FOSB, FOSL2, FOXP1, FPR1, FPR3, FTH1, FTL, FXYD3, FYB1, FYN, G0S2, GALC, GAPDH, GAS6, GATA2, GCA, GCSAML, GDI2, GK, GLUL, GNG2, GNG7, GNLY, GNPTAB, GPNMB, GPR183, GPR65, GPRIN3, GPX2, GRINA, GRN, GSN, GSTA1, GSTM3, GSTP1, GZMA, GZMB, GZMH, GZMM, H1-10, H1-2, H3-3A, H3-3B, H4C3, HBEGF, HCAR3, HCST, HDC, HDLBP, HERPUD1, HIF1A, HLA-A, HLA-DMA, HLA-DMB, HLA-DPA1, HLA-DPB1, HLA-DQA1, HLA-DQA2, HLA-DQB1, HLA-DQB2, HLA-DRA, HLA-DRB1, HLA-DRB5, HM13, HMGA1, HMGB2, HMOX1, HNRNPLL, HOPX, HPGD, HPGDS, HSBP1, HSP90B1, HSPA1A, HSPA1B, HSPA6, HSPA8, HSPB1, HVCN1, ICAM1, ICOS, ID1, IER3, IFI27, IFI30, IFITM1, IFITM2, IFITM3, IFNG, IGFBP2, IGFBP4, IGLL5, IGSF6, IKZF3, IL18, IL1B, IL1R2, IL1RN, IL2RB, IL32, IL33R, IL4I1, IL7R, INSIG1, IRF1, IRF8, ISG15, ITGB2, ITK, ITM2A, ITM2B, ITM2C, IVNS1ABP, JCHAIN, JMJD6, JSRP1, JUN, JUP, KDELR1, KDELR2, KDM6B, KIT, KLF13, KLF4, KLF5, KLRB1, KLRC3, KLRD1, KLRF1, KRT13, KRT15, KRT16, KRT17, KRT18, KRT19, KRT5, KRT6A, KRT8, LAG3, LAPTM4A, LAPTM5, LAT, LBH, LCK, LCP2, LDHB, LEPROTL1, LGALS1, LGALS2, LGALS3, LGMN, LILRA5, LILRB2, LILRB4, LIPA, LITAF, LMAN1, LMNA, LMO4, LPCAT2, LST1, LTB, LTC4S, LUM, LY6E, LY86, LY9, LYAR, LYN, LYZ, MAFB, MAFF, MAL2, MANF, MAOB, MAP1LC3B, MAPRE2, MARCKS, MAST4, MATK, MBP, MCEMP1, MCL1, MDK, MEF2C, MEI1, MFSD1, MGST1, MIF, MMP12, MMP9, MNDA, MRC1, MS4A1, MS4A2, MS4A4A, MS4A6A, MS4A7, MT1X, MT2A, MXD1, MYADM, MYC, MYDGF, MZB1, NAMPT, NCF1, NCOR2, NDRG1, NDRG2, NFKBIA, NFKBID, NFKBIZ, NIBAN3, NINJ1, NKG7, NLRP3, NME2, NOP10, NOP53, NPC2, NQO1, NR4A1, NR4A2, NR4A3, NSMCE1, NTRK1, NTS, NUCB2, NUPR1, OCIAD2, OLR1, OSM, P2RY8, PAK1, PAX9, PAXX, PDE4B, PDIA4, PDK1, PDLIM1, PEA15, PERP, PFN2, PGD, PHACTR1, PHLDA1, PHLDA2, PI3, PIK3R1, PIM2, PKIB, PKIG, PLA2G7, PLAAT4, PLAC8, PLAUR, PLD3, PLD4, PLEK, PLGRKT, PLPP5, PMP22, PNOC, PNRC1, POU2AF1, POU2F2, PPA1, PPDPF, PPIF, PPP1R14A, PPP1R15A, PPP2R5C, PRDX1, PRDX4, PRF1, PRKCH, PRMT2, PSAP, PSMB9, PTGS1, PTGS2, PTP4A3, PTPN22, PTPRC, PTPRCAP, RAB25, RAB27B, RAB30, RAB31, RAB32, RABAC1, RAC2, RALA, RALGPS2, RASSF1, RBKS, RCSD1, REL, RGCC, RGS1, RGS10, RGS13, RGS2, RHEX, RHOC, RHOH, RILPL2, RNASE1, RNASE6, RNF125, RNF130, RNF149, RNF19A, RORA, RPL10A, RPL11, RPL13, RPL18, RPL18A, RPL21, RPL23A, RPL29, RPL3, RPL30, RPL32, RPL37, RPL5, RPL8, RPN2, RPS13, RPS18, RPS23, RPS25, RPS3A, RPS5, RPS6, RPS8, RPSA, RRBP1, RUBCNL, RUNX3, S100A10, S100A11, S100A12, S100A13, S100A14, S100A16, S100A2, S100A6, S100A8, S100A9, S100B, S100P, S1PR5, SAMSN1, SARAF, SAT1, SDC1, SDCBP, SDF2L1, SEC11C, SEC61A1, SEC61B, SEL1L, SEL1L3, SELENOM, SELENOS, SEM1, SERINC2, SERPINA1, SERPINB1, SFN, SGK1, SH2D2A, SIL1, SIT1, SKAP1, SLA2, SLC11A1, SLC18A2, SLC25A37, SLC26A2, SLC2A3, SLC40A1, SLC44A1, SLC45A3, SLC8A1, SLPI, SMAP2, SMCHD1, SMIM14, SMIM3, SMYD3, SNX2, SNX9, SOCS1, SOCS3, SOD1, SOD2, SPAG4, SPATS2, SPCS1, SPCS2, SPCS3, SPI1, SPINT2, SPN, SPOCK2, SPON2, SPP1, SPTSSA, SRGN, SRM, SRPRB, SRSF2, SRSF7, SSR3, SSR4, ST6GAL1, STAB1, STAG3, STARD3NL, STAT4, STXBP2, SUN2, SWAP70, SYNE1, SYNE2, SYNGR2, SYPL1, SYTL3, SYVN1, TACSTD2, TBC1D10C, TCF4, TCL1A, TENT5A, TENT5C, TESPA1, TGFB1, TGFBI, THAP2, THBD, THBS1, TIGIT, TIMP1, TLE5, TM4SF1, TMEM14A, TMEM176A, TMEM176B, TMEM243, TMEM258, TNFAIP3, TNFAIP6, TNFRSF13C, TNFRSF17, TNFRSF18, TNFSF10, TNIK, TOB1, TOR3A, TP53INP1, TPD52, TPSAB1, TPSB2, TPSD1, TPST2, TREM1, TREM2, TRIB1, TSC22D1, TSC22D3, TSEN54, TSPO, TTC39C, TUBA1A, TUBA4A, TUBB4B, TXN, TXNDC11, TXNDC15, TXNDC5, TXNIP, TYMP, TYROBP, UBE2B, UBE2J1, VCAN, VEGFA, VIM, VPREB3, VPS37B, VWA5A, WASHC1, XBP1, XCL2, YPEL5, YWHAH, ZAP70, ZBP1, ZFP36, ZNF331
